Gene lists read by software from the paper's tables and supplementary files (Rummagene). Names were converted to human gene symbols, whatever the organism studied; row order is not kept.

Genes (20): ESR1, MAPK14, HSPA8, ERBB2, TP53, GSK3B, EP300, MDM2, CREBBP, HRAS, HSP90AB1, MAPK3, HSP90AA1, AKT1, SRC, MAP2K1, HSPA1A, EGFR, MAPK1, STAT3
Column: IID3-13-e70154.nxml-Table_1-Gene_Name

Genes (70): ALOX15, ATP4A, ADRA1B, ADH1A, CASR, ALOX5, ALOX12, ACHE, BIRC5, BDKRB2, BTK, CAPN1, CASP7, ALK, AKR1C3, AKR1B10, ALDH2, ANPEP, ADRB2, CBR1, CASP8, C5AR1, ADAM10, BCL2A1, BCL2, BRAF, CASP9, BCHE, AKT2, ABCG2, ADORA1, ATP12A, ABCB1, APEX1, BMX, ATP4B, AKT1, AXL, AURKA, CCKBR, AKR1B1, CCNA2, ADAMTS5, AKR1A1, ADAMTS4, APOBEC3A, ACKR3, ABL1, ADRA2B, APP, ADORA2A, ADH1C, ABCC1, AHR, AGTR1, CASP3, AR, BCL2L1, ACP1, ACE, CBFB, CA9, CASP1, BMP1, CCNB1, ADRA1A, ADRA1D, AURKB, ALPG, BRD4
Column: IID3-13-e70154-s001.docx-2-Gene_Name

Genes (70): CTSB, CCNH, EPHA8, CCNE1, CFTR, EPAS1, EPHA2, EGFR, EPHB1, DNMT3A, EIF4A1, CXCR2, CDK9, CYP2C19, CYP1A1, CHEK1, CSF1R, EPHA5, CDK6, CHRNA3, EPHA3, MT-CO1, CXCR1, CCND1, CDK2, DRD2, EPHA1, EDNRA, CXCR3, CYP2D6, EPHB3, CHRNA5, CYP3A4, CYP1A2, EPHB2, CPT1A, COMT, CDK4, MT-CO2, DPP4, CD81, CHRNA4, CTSD, EP300, EBP, CREBBP, EDNRB, CMA1, EPHB4, CCR4, CYP19A1, CDK7, CLK2, CCNB2, CTSF, ERBB2, CTSK, DAPK1, CSNK2A1, CHRM3, ECE1, EPHX1, CHRNB2, CHRM2, CSK, CDC42, CDK1, CDK5, CCND2, CHEK2
Column: IID3-13-e70154-s001.docx-2-Gene_Name_1

Genes (69): HDAC5, ESR1, F3, F2R, HMGCR, HDAC9, FABP3, F2, FABP5, IDO1, HSPA5, FGF2, GPR35, HSPA8, GLI2, FASN, HDAC3, HDAC2, FABP1, HSD17B2, HSPA1A, GRIN2B, IGF1R, GSTM2, HPSE, FUT4, GUSB, HDAC6, FPR1, GLUL, FLT4, HSP90AA1, HDAC1, HSP90B1, GLI1, GSK3B, HIF1A, FOS, HNF4A, GSTP1, HCRTR1, HCK, GLO1, ERCC5, FLT3, GRK2, ERBB4, HPGDS, HSD11B2, HDAC8, FGFR3, HSD17B7, HSD17B1, HDAC4, EZR, HDAC7, ESR2, IDH1, FLT1, ICAM1, GRIK2, FPR2, F2RL1, FGFR1, HMOX1, HRAS, FEN1, HRH2, HSP90AB1
Column: IID3-13-e70154-s001.docx-2-Gene_Name_2

Genes (70): LGALS3, NAMPT, INCENP, MAPK1, KISS1R, LIMK1, MDM2, NOS1, MMP14, MME, MBD2, MMP1, MELK, MMP12, KDR, KIF11, MPEG1, JAK2, NAT1, MAPT, IL6, IKBKB, NEK2, MET, MIF, LNPEP, MPO, LPAR2, MMP10, LGALS9, MAPK9, MAP3K20, NET1, NLRP3, MMP25, LGALS7, LYN, ITGB3, MYLK, MTOR, MMP2, KCNMA1, MAPK3, MAP2K1, MGMT, ITK, MMP3, INSR, MST1R, MMP7, IL6ST, IGFBP3, JAK3, MERTK, MMP9, MAP3K8, KDM1A, IKBKE, KCNH2, MAP4K4, IL2, MDM4, MCL1, MMP13, JUN, MAPK8, MAPK14, JAK1, LPAR1, KIT
Column: IID3-13-e70154-s001.docx-2-Gene_Name_3

Genes (68): ODC1, OPRM1, PDGFRB, PRKCH, PRMT1, PDGFRA, PPIA, NR1H3, NR3C2, PRKCB, NR1I2, PDE4D, PRKCZ, PTGS2, PLK3, PSEN1, POLB, PGR, PARP1, PAK1, PIM2, PPARG, PFKFB3, PRKCA, PABPC1, PIK3CB, PPP1CA, PPP2CA, OPRD1, PLK1, NOX1, PLAU, PTK2, PIK3R1, PLG, PDK1, PPARA, NOS2, PCNA, PON1, PPARD, PLK4, PNMT, PTGER3, NR1H2, PIM3, PIM1, PTGDR2, NOS3, PIK3CA, PCSK7, PTK6, PTGS1, PDPK1, NOX4, NR3C1, PIK3CD, PLA2G2A, PIK3CG, PRKDC, PTGER4, PLAT, NR1I3, NTRK1, P2RX7, NQO2, NUAK1, PSEN2
Column: IID3-13-e70154-s001.docx-2-Gene_Name_4

Genes (70): UGCG, RXRA, SYK, RORC, PTPRC, WEE1, TACR1, TP53, RELA, ROCK2, TLR9, XDH, REN, S1PR1, RAF1, SIRT2, TTK, UBA2, SERPINE1, SELE, PTPA, ROCK1, RARA, STS, TOP2A, ST6GAL1, TTR, TBK1, STAT1, TRIM24, PTPN11, SIRT1, XPO1, SGK1, RIPK2, TNKS, TGM2, VEGFA, SIRT3, RARB, TEK, PTPN6, RET, VDR, TERT, ST3GAL3, THRA, SHH, SLC16A1, TYMS, STAT6, THRB, TYMP, RORA, RAC1, SMO, SCN9A, SOAT1, TNF, TGFBR1, PTPN1, TGFBR2, SHBG, SRC, VCP, YES1, TUBB3, TKT, STAT3, XIAP
Column: IID3-13-e70154-s001.docx-2-Gene_Name_5

Paper: PMC11803458
